Gene lists read by software from the paper's tables and supplementary files (Rummagene). Names were converted to human gene symbols, whatever the organism studied; row order is not kept.

Genes (98): ACTA2, ACTG2, ADAMTS12, AKR1C1, ANO1, ANXA1, APOL1, BAAT, CALD1, CARD6, CD109, CD55, CLU, CNN1, COL11A1, COL12A1, COL15A1, COL1A1, COL1A2, COL4A1, COL5A2, COL6A3, COL8A1, COMP, CST4, CTNND2, CYP2C9, DDR2, DPYSL3, EDNRA, EMP1, ESM1, FAP, FBN1, FBXO32, FGFR2, FN1, GEM, GLI3, GMNN, GXYLT2, HABP2, HK2, HMCN1, HTRA3, HUNK, HYCC1, IFI16, IGFBP5, IGFL2, INHBA, ITGA1, KRT17, KRT6B, LAMA4, LOX, LRP1, LTBP1, MAP3K5, MARVELD1, MFAP5, MFGE8, MICAL2, MMP11, MSN, MXRA5, MYH11, NAV3, NID2, NOX4, NR5A2, NRP2, NTM, OLFML2B, ONECUT1, PALLD, PDGFRB, PDLIM3, PELI2, PLAT, PLAU, PMAIP1, POSTN, PXDN, RAB23, RAB31, RARRES1, SERPINE1, SLC2A1, SPOCK1, STK38L, SULF1, THBS2, TIMP3, TRPS1, UACA, WDR72, ZEB1
Column: Table2.XLSX-Table_S1-A_list_of_98_prognostic_genes
Caption: Click here for additional data file

Genes (1741): ABI3, ABI3BP, ABL1, ABRACL, ACAN, ACER3, ACKR3, ACTA2, ACTC1, ACTG2, ACTN1, ACTR1A, ACTR2, ACVRL1, ADA, ADAM12, ADAM19, ADAM22, ADAM23, ADAM28, ADAMDEC1, ADAMTS12, ADAMTS2, ADAMTS4, ADAMTS6, ADAMTSL2, ADAP2, ADARB1, ADCY2, ADORA3, AFAP1, AGAP2, AGPAT4, AGTRAP, AHR, AIDA, AIF1, AIM2, AIP, AKAP12, AKAP5, AKIRIN1, AKR1B1, AKT3, ALDH1L2, ALOX5AP, AMIGO2, AMOTL1, ANGPT1, ANGPT2, ANGPTL2, ANKRD35, ANKRD37, ANKRD50, ANO1, ANTXR1, ANTXR2, ANXA1, ANXA6, AOC3, AP2S1, AP3B1, AP3S1, APLN, APLNR, APOBEC3G, APOBEC3H, APOD, APOL1, APOL4, ARF4, ARHGAP1, ARHGAP10, ARHGAP15, ARHGAP18, ARHGAP23, ARHGAP24, ARHGAP25, ARHGAP30, ARHGAP31, ARHGAP42, ARHGAP44, ARHGAP6, ARHGDIB, ARHGEF17, ARHGEF25, ARHGEF6, ARID5B, ARL13B, ARL3, ARL4A, ARL6IP5, ARL8B, ARLN, ARMC9, ARMCX1, ARPC1B, ARPC4, ARRDC3, ARSB, ARSK, ASPN, ATG4C, ATL1, ATP10A, ATP10D, ATP1B2, ATP1B3, ATP2A3, ATP2B4, ATP7A, ATP8B2, ATP8B4, ATRNL1, ATXN1, AXIN2, AXL, AZI2, B2M, B3GALNT1, B3GNT9, BAG2, BASP1, BATF, BATF3, BBIP1, BBS12, BBS9, BCAT1, BCL11B, BCL2A1, BDH2, BEND6, BGN, BHLHE40, BICD1, BICD2, BIN2, BLVRA, BMP1, BMP2K, BMP4, BMPR2, BNC2, BNIP2, BNIP3L, BOC, BST1, BST2, BTK, BTN3A2, C11orf24, C11orf96, C14orf119, C19orf33, C1QA, C1QB, C1QC, C1QTNF7, C1orf162, C1orf54, C3AR1, C3orf70, C5AR1, C5orf46, C9orf78, CA5B, CACNA1C, CACNA2D1, CALCRL, CALD1, CALHM2, CALU, CAMK4, CAP1, CAPG, CAPZB, CARD16, CARD6, CASP1, CBFB, CBLB, CC2D2B, CCDC102B, CCDC112, CCDC126, CCDC146, CCDC170, CCDC3, CCDC66, CCDC69, CCDC8, CCDC80, CCDC81, CCDC85B, CCDC88A, CCL11, CCL13, CCL18, CCL21, CCL3, CCL4, CCL5, CCL8, CCND3, CCNG2, CCNI, CCR1, CCR2, CCR4, CCR5, CCSER2, CD109, CD14, CD163, CD180, CD2, CD200, CD209, CD226, CD247, CD248, CD27, CD28, CD300A, CD33, CD34, CD37, CD3D, CD3E, CD3G, CD4, CD40LG, CD44, CD48, CD5, CD52, CD53, CD55, CD63, CD68, CD69, CD72, CD74, CD80, CD84, CD86, CD8A, CD8B, CD93, CD96, CD99, CDC14A, CDC42, CDC42EP3, CDC50A, CDH11, CDH13, CDH5, CDKN1C, CEACAM21, CEP112, CEP85L, CFD, CHD1, CHIC2, CHN1, CHST1, CHST11, CHST2, CHST3, CHSY1, CHSY3, CHURC1, CITED2, CKLF, CLDN11, CLDND1, CLEC11A, CLEC14A, CLEC1A, CLEC2B, CLEC2D, CLEC4A, CLEC5A, CLEC7A, CLIC2, CLIC4, CLIC6, CLIP3, CLMP, CLSTN1, CMKLR1, CMTM3, CMTM6, CMTM7, CNN1, CNN2, CNN3, CNNM2, CNPY3, CNPY4, CNRIP1, CNTN1, CNTN4, CNTNAP1, COG6, COL10A1, COL11A1, COL12A1, COL13A1, COL14A1, COL15A1, COL16A1, COL1A1, COL1A2, COL21A1, COL22A1, COL24A1, COL2A1, COL4A1, COL4A2, COL5A1, COL5A2, COL6A1, COL6A2, COL6A3, COL8A1, COL8A2, COLEC12, COLGALT1, COMP, COPZ2, CORIN, CORO1A, CORO1C, COTL1, COX7A1, COXFA4L2, CPA3, CPED1, CPVL, CPXM1, CPXM2, CPZ, CR1, CR1L, CREB1, CREB3L1, CREG2, CRIP1, CRIP2, CRISP3, CRISPLD1, CRISPLD2, CRLF1, CRTAC1, CRTC3, CRYBG3, CSF1R, CSF2RA, CSF2RB, CSGALNACT2, CSNK1G2, CSPG4, CSRP1, CSRP2, CST1, CST2, CST3, CST4, CST7, CTBS, CTHRC1, CTNNB1, CTSK, CTSL, CTSS, CTSW, CXCL10, CXCL14, CXCL16, CXCL9, CXCR3, CXCR4, CXCR6, CYB5R4, CYBB, CYBRD1, CYGB, CYP1B1, CYP2U1, CYRIA, CYSLTR1, CYTH1, CYTH3, CYTH4, CYTIP, CYTL1, DAAM2, DAB2, DACT1, DAPP1, DCBLD1, DCHS1, DCHS2, DCLK2, DCN, DCP2, DDHD1, DDR2, DDX24, DDX60L, DEGS1, DENND2A, DENND3, DERL3, DES, DGKA, DGKI, DIO2, DIRAS3, DKK2, DKK3, DLC1, DLG4, DMD, DNAJB5, DNAJC15, DNAJC18, DNAJC5B, DNM3, DOCK10, DOCK11, DOCK2, DOCK4, DOCK8, DOK5, DOK6, DPYD, DPYSL3, DRG2, DTWD1, DUSP7, DYNC1LI1, DYNLT1, DYNLT3, DYRK4, DYSF, DZIP1, EAF2, EBF1, EBF2, ECE1, ECHDC1, ECM2, ECSCR, EDARADD, EDIL3, EDN1, EDNRA, EEIG2, EFEMP1, EFEMP2, EFHD1, EFNB3, EFS, EGFL6, EGFLAM, EGLN3, EGR2, EHD2, EHD3, EID1, ELK3, ELL2, ELMO2, ELN, ELOVL4, EMB, EMILIN1, EMILIN2, EML1, EMP1, EMP3, ENC1, ENG, ENO2, ENPP1, ENTPD1, ENTPD4, EOGT, EOMES, EPB41L2, EPB41L3, EPHA3, EPS15, EPSTI1, ERAP2, ERG, ERLEC1, ESAM, ESM1, ESYT2, ETS1, ETV1, ETV5, ETV6, EVI2A, EVI2B, EVL, EXOC1, EXOC2, EXOC5, EXT2, EYA2, F13A1, F2R, F2RL2, F3, FABP5, FAM114A1, FAM120AOS, FAM13A, FAM162B, FAM171B, FAM174A, FAM180A, FAM229B, FAM78A, FAM89B, FAP, FAT4, FBLN2, FBLN5, FBN1, FBXL12, FBXL3, FBXL7, FBXO32, FBXO42, FCER1G, FCGR2A, FCGR2B, FCGR3A, FCGR3B, FCHSD2, FERMT2, FERMT3, FEZ1, FGD5, FGF1, FGF2, FGF7, FGFR1OP2, FGL2, FHL1, FHL2, FHL3, FHOD1, FIGN, FILIP1, FILIP1L, FKBP14, FKBP15, FKBP7, FKBP9, FLNA, FLT1, FLT3LG, FMNL1, FMNL3, FMO2, FMOD, FN1, FNDC1, FOLR2, FOSL2, FOXC1, FOXC2, FOXF1, FOXF2, FOXI2, FOXL1, FOXN3, FOXS1, FPR1, FPR3, FRMD6, FRY, FRZB, FUT8, FXYD5, FYN, FYTTD1, FZD2, GAB3, GABARAP, GABARAPL2, GABPB1, GAL3ST4, GAP43, GARRE1, GAS1, GAS7, GATA3, GBGT1, GBP1, GBP4, GBP5, GCNT1, GEM, GFPT2, GGT5, GIMAP2, GIMAP4, GIMAP6, GIMAP7, GIMAP8, GINM1, GJA1, GJA3, GJC1, GJD3, GLI2, GLI3, GLIPR1, GLIS2, GLT8D2, GLTP, GM2A, GMFG, GNA13, GNA15, GNAI1, GNAI2, GNAQ, GNB1, GNB4, GNG11, GNG12, GNG2, GNG7, GNGT2, GNPDA2, GNPTAB, GOLT1B, GPBAR1, GPC4, GPNMB, GPR155, GPR176, GPR183, GPR34, GPR4, GPR63, GPR65, GPR84, GPRIN3, GPSM3, GPX1, GPX7, GPX8, GRAP, GRAP2, GRAPL, GRB2, GREM1, GRK5, GRN, GRP, GSN, GSTM5, GUCY1A2, GXYLT2, GYPC, GZMA, GZMH, GZMK, H1-3, HAND2, HAPLN3, HAS2, HAUS1, HCK, HCLS1, HCST, HDAC9, HEATR5A, HECA, HECW1, HECW2, HEG1, HERC3, HERC5, HERC6, HEY2, HEYL, HIC1, HILPDA, HIPK1, HIVEP2, HK2, HLA-A, HLA-B, HLA-C, HLA-DMB, HLA-DOA, HLA-DPA1, HLA-DPB1, HLA-DQA2, HLA-DQB2, HLA-DRA, HLA-DRB5, HLA-E, HLA-F, HLX, HMCN1, HNRNPDL, HNRNPLL, HOPX, HOXB2, HOXB5, HOXD8, HPGDS, HPS6, HS3ST3A1, HSBP1, HSPA12B, HSPA2, HSPB6, HSPB7, HSPG2, HTR2B, HTRA1, HTRA3, HTRA4, HVCN1, HYCC1, ID3, IDS, IFFO1, IFI16, IFI27, IFI27L2, IFI30, IFI44, IFI44L, IFI6, IFITM1, IFNAR2, IFNGR1, IFT57, IGFBP3, IGFBP4, IGFBP5, IGFBP6, IGFBP7, IGFL2, IGFLR1, IGLL1, IGSF21, IGSF6, IKBIP, IKZF1, IKZF2, IKZF3, IL10RA, IL12RB1, IL15, IL21R, IL2RA, IL2RB, IL3RA, IL4I1, IL6, IL7, IL7R, ILK, INHBA, INMT, INPP4B, INPP5D, IQGAP1, IQSEC2, IRAG1, IRAG2, IRAK3, IRAK4, ISG15, ISLR, ISM1, ITGA1, ITGA11, ITGA4, ITGA8, ITGA9, ITGAE, ITGAL, ITGAX, ITGB2, ITGB3, ITGB7, ITGBL1, ITM2A, ITM2B, ITM2C, ITPKB, ITPR1, ITPRIP, ITPRIPL2, JAK2, JAK3, JAKMIP2, JAM3, JARID2, JDP2, JUNB, KATNAL1, KAZN, KCNA3, KCNA7, KCND2, KCNE4, KCNJ2, KCNK6, KCNMB1, KCNQ3, KCNS3, KCTD10, KCTD11, KCTD12, KCTD15, KCTD16, KDM1A, KDR, KIT, KITLG, KLC1, KLHDC8B, KLHL6, KLRB1, KPNA5, KRABD1, KRT17, KRT6B, KSR1, L3MBTL3, LAIR1, LAMA2, LAMA4, LAMB1, LANCL3, LAPTM5, LATS2, LAYN, LBH, LCK, LCP1, LCP2, LDAF1, LDB2, LDHA, LDLRAD2, LDLRAD3, LDLRAD4, LEF1, LGALS1, LGI2, LGMN, LHFPL2, LILRB1, LILRB2, LILRB4, LIMA1, LIN7B, LIX1L, LMCD1, LMF2, LMO4, LMOD1, LOX, LOXL1, LOXL2, LOXL3, LPAR5, LPAR6, LPCAT2, LPL, LPXN, LRCH2, LRP1, LRP12, LRRC15, LRRC17, LRRC25, LRRC32, LRRC4C, LRRC8C, LSAMP, LSP1, LST1, LTBP1, LTBP2, LTBP4, LUM, LUZP1, LXN, LY86, LY96, LYPD3, LYST, LYZ, LZTFL1, LZTS1, MACF1, MAF, MAFB, MAGED2, MAGEH1, MAGEL2, MAGI2, MALL, MAN1C1, MAN2B2, MANBA, MAP1A, MAP1B, MAP1LC3B, MAP1LC3B2, MAP3K3, MAP3K5, MAP3K6, MAP3K8, MAP6, MAP7D1, MAP7D3, MAPRE2, MARCKS, MARK1, MARVELD1, MATN3, MAX, MB21D2, MCAM, MCEMP1, MCTP1, MDFIC, MEDAG, MEF2A, MEF2C, MEIS1, MEIS3, MEOX2, MERTK, METRNL, MFAP2, MFAP4, MFAP5, MFGE8, MFSD1, MGP, MICAL1, MICAL2, MICB, MILR1, MLLT11, MMP11, MMP12, MMP14, MMP16, MMP19, MMP2, MMP28, MMP7, MMP9, MMRN2, MNDA, MOB1A, MORF4L1, MOXD1, MPEG1, MPHOSPH6, MPZL2, MRAS, MRC1, MRC2, MRPL32, MS4A2, MS4A4A, MS4A6A, MS4A7, MSC, MSL3, MSN, MSR1, MSRB3, MT1M, MT3, MTHFD1L, MTHFD2, MTMR2, MUC1, MX2, MXRA5, MXRA7, MXRA8, MYADM, MYCT1, MYH10, MYH11, MYH9, MYL12A, MYL6, MYL9, MYLK, MYO1D, MYO1F, MYO1G, MYO5A, MYO9A, MYO9B, MYOCD, MYOF, MYOZ2, N4BP1, NACAD, NAP1L1, NAP1L3, NARF, NAV1, NAV3, NBEA, NCAM2, NCF1, NCF4, NCKAP1L, NCMAP, NDNF, NDUFAF3, NDUFS5, NEDD9, NEGR1, NES, NEXN, NFAM1, NFATC1, NGRN, NHS, NID1, NID2, NIPSNAP3A, NIPSNAP3B, NKD1, NKG7, NLGN2, NLRP3, NME8, NOD1, NOD2, NOG, NOTCH3, NOX4, NPDC1, NPL, NPR3, NPTN, NR2F1, NRCAM, NREP, NRIP3, NRP2, NT5DC2, NTAN1, NTM, NTRK2, NUDT6, NUMBL, NXPE3, OAS2, OAT, ODF2L, OGFRL1, OLFML1, OLFML2A, OLFML2B, OLFML3, OLR1, OPCML, OR2D3, OR51E1, OSBPL1A, OSBPL8, OSCAR, OSMR, OSR1, OSTF1, OSTM1, OXCT1, P2RX7, P2RY13, P2RY6, P3H1, P3H2, P3H3, P4HA1, P4HA2, P4HA3, PABPC4L, PAFAH1B1, PAG1, PALLD, PAM, PAMR1, PANX1, PAPPA, PAPSS2, PARM1, PARP8, PARVA, PARVG, PBDC1, PCDH17, PCDH18, PCDH7, PCDH9, PCOLCE, PCSK7, PDCD1LG2, PDCL, PDE10A, PDE1A, PDE3A, PDE4B, PDE4D, PDE6D, PDGFC, PDGFRA, PDGFRB, PDK1, PDK3, PDLIM2, PDLIM3, PDLIM4, PDLIM5, PDLIM7, PDPN, PDZRN3, PEA15, PEAK1, PECAM1, PELI2, PFDN5, PFN1, PFN2, PGM2L1, PGR, PHACTR2, PHF2, PHTF2, PI15, PIGK, PIK3CA, PIK3CD, PIK3CG, PIK3R5, PIK3R6, PILRA, PIM1, PIP5K1C, PJA1, PJA2, PKIA, PKIG, PLA2G4A, PLA2G7, PLA2R1, PLAGL1, PLAT, PLAU, PLAUR, PLBD2, PLCL1, PLCXD3, PLD3, PLEK, PLEKHA2, PLEKHG1, PLEKHM2, PLEKHO1, PLEKHO2, PLK3, PLN, PLOD1, PLOD2, PLSCR4, PLTP, PLVAP, PLXDC1, PLXDC2, PLXNC1, PLXND1, PMAIP1, PML, PMP22, PNMA2, PNPLA8, PODN, PODNL1, PODXL, POFUT4, POPDC1, POPDC2, POSTN, POU2F2, PPFIA2, PPIL4, PPM1K, PPM1M, PPP1CB, PPP1R14A, PPP1R18, PPP1R2, PPP1R3D, PPP2R2B, PPP2R5C, PPP3CA, PPP4R1, PPT1, PRAF2, PRCP, PRDM1, PRDM6, PRELP, PREX1, PRF1, PRICKLE2, PRKACB, PRKAR2B, PRKCB, PRKCH, PRKCI, PRKCQ, PRKD3, PRKG1, PRR16, PRR5L, PRRX1, PRSS23, PSAP, PSEN1, PTEN, PTGDR, PTGER2, PTGER4, PTGES, PTGIR, PTGIS, PTGS1, PTGS2, PTK7, PTP4A3, PTPN1, PTPN22, PTPRC, PXDN, PXK, PYGO1, QPCT, QTMAN, RAB12, RAB23, RAB30, RAB31, RAB32, RAB35, RABAC1, RAC2, RAI14, RAI2, RALA, RALGDS, RAMP1, RAMP2, RAP1B, RAP1GDS1, RAP2B, RAPGEF1, RARB, RARRES1, RARS2, RASA2, RASA3, RASAL3, RASGRP3, RASL11A, RASL11B, RASL12, RASSF2, RASSF5, RB1, RBMS2, RBMS3, RBPJ, RCAN2, RCBTB2, RCN3, RCSD1, RECK, RECQL, REEP3, REM1, REXO2, RFTN1, RFTN2, RGCC, RGS1, RGS10, RGS16, RGS18, RGS7BP, RHBDL2, RHOA, RHOBTB1, RHOBTB2, RHOH, RHOJ, RHOQ, RILPL2, RIMKLB, RIN2, RLF, RNASE1, RNASE6, RNASEL, RNASET2, RNF11, RNF113A, RNF122, RNF144B, RNF145, RNF146, RNF175, RNF19B, RNF24, ROBO1, ROBO2, ROR2, RPA2, RPL15, RPRM, RPS11, RPS12, RPS5, RPS6KA2, RRAS, RSAD2, RSBN1, RSU1, RTN1, RUNX1T1, RUNX2, RUNX3, RWDD1, RXFP1, S100A8, S100B, S1PR1, S1PR3, S1PR5, SACS, SAMD3, SAMD9, SAMD9L, SAMHD1, SAMSN1, SAP30, SASH1, SASH3, SAT1, SAV1, SBSPON, SCAMP1, SCARF1, SCARF2, SCG2, SCG5, SCIMP, SCLT1, SCPEP1, SCRG1, SDCBP, SEC22C, SEC23A, SEC24D, SELPLG, SEMA3C, SEMA3F, SEMA4D, SEMA5A, SEMA6B, SEMA7A, SERINC1, SERPINE1, SERPINH1, SERPINI1, SERTAD4, SESN3, SETBP1, SFMBT2, SFRP1, SFRP2, SFRP4, SGCA, SGCB, SGCD, SGCE, SGIP1, SGTB, SH3BGRL, SH3BP5, SH3GLB1, SH3KBP1, SH3PXD2A, SH3PXD2B, SHISA2, SHISA5, SHROOM4, SIDT1, SIGLEC1, SIGLEC10, SIGLEC7, SIGLEC9, SIRAL1, SIRPB2, SKA2, SKAP2, SKI, SKIC3, SKIL, SLA, SLAIN2, SLAMF1, SLAMF6, SLAMF7, SLAMF8, SLC11A1, SLC15A2, SLC15A3, SLC16A10, SLC16A3, SLC1A3, SLC22A17, SLC24A3, SLC25A12, SLC2A1, SLC2A13, SLC2A14, SLC2A3, SLC2A5, SLC30A4, SLC31A2, SLC35A5, SLC36A4, SLC37A2, SLC38A2, SLC38A6, SLC44A1, SLC46A3, SLC6A14, SLC6A6, SLC7A8, SLC8A1, SLC9A1, SLC9A9, SLC9B2, SLCO2B1, SLFN11, SLFN12L, SLFN5, SLIT2, SLIT3, SMAD7, SMCHD1, SMIM10, SMIM3, SMOC2, SNAI1, SNAI2, SNAI3, SNAP23, SNAPC1, SNCA, SNTB2, SNX20, SNX9, SOCS3, SOD3, SORT1, SOX17, SOX18, SP140, SPARCL1, SPCS3, SPECC1, SPI1, SPN, SPOCK1, SPOCK2, SPRED1, SPRY1, SPSB1, SRFBP1, SRGN, SRI, SRPX, SSC5D, SSPN, ST6GALNAC6, ST8SIA4, STAB1, STAMBPL1, STARD4, STARD9, STAT2, STAT5A, STAT5B, STING1, STK10, STK17B, STK38L, STMN2, STX11, STX12, STX7, STX8, STXBP1, SULF1, SUMO2, SUSD2, SUSD6, SVEP1, SYDE1, SYK, SYNE1, SYNPO2, SYT11, SYTL2, SYTL3, SZRD1, TAGAP, TAGLN, TASL, TAX1BP3, TBC1D1, TBC1D2, TBX18, TBX2, TBX20, TBXA2R, TBXAS1, TCAF2, TCEAL3, TCEAL6, TCEAL7, TCEAL8, TCF21, TCF4, TCN1, TCP11L2, TESPA1, TFEC, TGFB1, TGFB1I1, TGFB3, TGFBR1, THBD, THBS1, THBS2, THEMIS, THEMIS2, THY1, TIGIT, TIMMDC1, TIMP1, TIMP3, TINF2, TLE4, TLN1, TLR2, TLR4, TLR6, TLR7, TLR8, TM4SF18, TM6SF1, TMEFF1, TMEM100, TMEM119, TMEM130, TMEM158, TMEM165, TMEM184B, TMEM200A, TMEM204, TMEM243, TMEM255B, TMEM26, TMEM45A, TMEM47, TMEM50A, TMEM71, TMOD2, TMSB4X, TMTC1, TMTC3, TMX1, TNC, TNFAIP8, TNFSF13, TNFSF13B, TNFSF18, TNFSF4, TNFSF8, TNIP3, TP63, TPBG, TPK1, TPM1, TPM2, TPM4, TPSD1, TRAF3IP3, TRAM2, TRANK1, TRAPPC3, TREM1, TREM2, TRIB2, TRIL, TRIM62, TRPA1, TRPC1, TRPC4, TRPC6, TRPM2, TRPS1, TRPV2, TSC22D1, TSC22D3, TSHZ3, TSLP, TSPAN13, TSPAN18, TSPAN2, TSPAN5, TSPYL4, TTC39B, TTLL7, TUBA1A, TUBB2B, TUBB6, TWIST1, TWIST2, TWSG1, TYROBP, TYRP1, UACA, UBA7, UBE2E2, UBE2J1, UBL3, UBLCP1, UCHL1, UCP2, UFSP2, UGGT2, UNC5B, UNC5C, USP11, VAMP3, VASH1, VAV1, VCAM1, VCAN, VDR, VEGFC, VIM, VNN2, VOPP1, VSIG4, VSTM4, VWF, WAS, WASF2, WBP1L, WDFY1, WDR44, WDR82, WDTC1, WFDC1, WIPF1, WLS, WNT2, WNT5A, WT1, WWC3, XAF1, XYLT1, YBX3, YIF1B, YIPF5, ZBP1, ZBTB1, ZC2HC1A, ZC3HAV1, ZCCHC18, ZCCHC24, ZDHHC15, ZDHHC2, ZDHHC20, ZEB1, ZFPM2, ZNF25, ZNF267, ZNF354C, ZNF362, ZNF366, ZNF385A, ZNF423, ZNF430, ZNF454, ZNF462, ZNF503, ZNF521, ZNF532, ZNF582, ZNF677, ZNF703, ZNF880, ZYX
Column: Table1.XLSX-Sheet1-Tag
Caption: Click here for additional data file

Paper: PMC9877308
